Gene lists read by software from the paper's tables and supplementary files (Rummagene). Names were converted to human gene symbols, whatever the organism studied; row order is not kept.

Genes (7): SIRT5, SIRT3, SIRT6, SIRT1, SIRT4, SIRT2, SIRT7
Column: v1.xml-Table_1-Gene; v1.xml-Table_3-mRNA; v1.xml-Table_4-mRNA; v1.xml-Table_5-mRNA

Paper: PMC13705760
